Paper: PMC9750984
Source: Rummagene, which extracts columns of genes from supplementary tables. Genes are given as human symbols even where the study used another organism, and not in the table's order.

Column: 41418_2022_1031_MOESM2_ESM.xls-G34_WT_0_05-ensembl_gene_id
Caption: H3.3G34W hFOB and control lines (Fig. 2A, B, Supplementary Fig. 3A–C and Supplementary Data **1**)  Supplementary Data 1
Genes (99): ABHD14A-ACY1, ADRB2, AK5, AKAP13, APELA, ASXL2, CADPS2, CD200, CDS1, CECR2, CKMT1A, COL6A3, CRIPTO3, DCX, DHRS3, DOK6, DPYSL5, EDNRB, EIF1AY, FAM43A, FGF5, FLNB, GAL, GALNT17, GALNT7, GLB1L2, GON7, GPC3, GPR63, GPRC5C, HHIP, HLX, HOXC13, HOXD10, HOXD11, HTR3A, IGF2, IL7R, KCNK1, KIAA0040, KLK5, KLK6, KRT34, LAMB3, LARGE2, LRRK1, LSR, LY6K, MAP2, MDK, MTARC1, MYCN, MYF5, MYPN, NAP1L2, NDN, NDRG4, NOVA1, NTS, PCDHA10, PCSK9, PCYT1B, PGAP4, PITX1, PKDCC, PLA2G3, PLCB4, PROM1, PROSER2, PRXL2A, PTGS2, QPRT, RAB3C, ROR1, S1PR1, SCG3, SCUBE3, SEPTIN3, SLAIN1, SLC25A21, SLC7A8, ST8SIA3, STAR, SULF1, SYT13, SYT4, SYTL4, TFCP2L1, TMEM178B, TMSB15A, TNFSF12-TNFSF13, TRIM27, TSPAN2, TSPAN7, UTP14C, VANGL2, WT1, ZDHHC22, ZIC3

Column: 41418_2022_1031_MOESM2_ESM.xls-G34_WT_0_05-gene_name
Caption: H3.3G34W hFOB and control lines (Fig. 2A, B, Supplementary Fig. 3A–C and Supplementary Data **1**)  Supplementary Data 1
Genes (98): ABHD14A-ACY1, ADRB2, AK5, AKAP13, APELA, ASXL2, CADPS2, CD200, CDS1, CECR2, CKMT1A, COL6A3, CRIPTO3, DCX, DHRS3, DOK6, DPYSL5, EDNRB, EIF1AY, FAM43A, FGF5, FLNB, GAL, GALNT17, GALNT7, GLB1L2, GON7, GPC3, GPR63, GPRC5C, HHIP, HLX, HOXC13, HOXD10, HOXD11, HTR3A, IGF2, IL7R, KCNK1, KIAA0040, KLK5, KLK6, KRT34, LAMB3, LARGE2, LRRK1, LSR, LY6K, MAP2, MDK, MYCN, MYF5, MYPN, NAP1L2, NDN, NDRG4, NOVA1, NTS, PCDHA10, PCSK9, PCYT1B, PGAP4, PITX1, PKDCC, PLA2G3, PLCB4, PROM1, PROSER2, PRXL2A, PTGS2, QPRT, RAB3C, ROR1, S1PR1, SCG3, SCUBE3, SEPTIN3, SLAIN1, SLC25A21, SLC7A8, ST8SIA3, STAR, SULF1, SYT13, SYT4, SYTL4, TFCP2L1, TMEM178B, TMSB15A, TNFSF12-TNFSF13, TRIM27, TSPAN2, TSPAN7, UTP14C, VANGL2, WT1, ZDHHC22, ZIC3

Column: 41418_2022_1031_MOESM2_ESM.xls-G34W_EV_0_05-ensembl_gene_id; 41418_2022_1031_MOESM2_ESM.xls-G34W_EV_0_05-gene_name
Caption: H3.3G34W hFOB and control lines (Fig. 2A, B, Supplementary Fig. 3A–C and Supplementary Data **1**)  Supplementary Data 1
Genes (110): ACSS3, ADAMTSL1, ADGRF5, AKR1C1, ANPEP, ARID1B, BACE2, BEND4, CADPS2, CALCB, CAMTA2, CAND2, CENPE, CIMAP3, COL10A1, COL22A1, COL3A1, COL6A3, COL8A2, DENND3, DHRS3, DOCK9, DOK6, DRP2, DSP, DYSF, ELOVL7, ERC1, FAM43A, FAM89A, FBN1, FBN2, FMN2, FOXE1, FOXG1, GABRA5, GBP5, GDF6, GGT5, GLB1L2, GLT1D1, GPC3, GRIA4, GSTO2, HHIP, HLX, HOXC11, HOXC13, HOXD10, HOXD11, HTR3A, IGF2, INSR, JAKMIP2, KLK5, LAMB3, LAMC1, LARGE2, LHFPL4, LOXL3, LPAR3, LSR, LY6K, MAB21L1, MAB21L2, MACROH2A2, MAGEA4, MAMDC4, MRAP2, MYLK, NDN, NETO1, NKAIN1, NRBP2, NYAP1, OGDHL, OPCML, PCDHB16, PCYT1B, PGF, PITX1, PNMA6A, PTGS2, RORB, RPS29, S1PR1, SAMD14, SCG3, SCUBE3, SFMBT2, SHOX, SSPN, ST6GAL1, TFCP2L1, TMEM178B, TMSB4X, TNFSF12-TNFSF13, TOM1L2, TRABD2A, TRHDE, TRIM61, TSLIG3B, UBALD2, UTP14C, VIPR1, WSCD1, XK, ZFPM1, ZNF208, ZNF614

Column: 41418_2022_1031_MOESM2_ESM.xls-WT_EV_0_05-ensembl_gene_id; 41418_2022_1031_MOESM2_ESM.xls-WT_EV_0_05-gene_name
Caption: H3.3G34W hFOB and control lines (Fig. 2A, B, Supplementary Fig. 3A–C and Supplementary Data **1**)  Supplementary Data 1
Genes (22): ABHD14A-ACY1, ADAMTS10, CAND2, CASK, CCDC69, CKMT1A, CPSF6, GBP5, GON7, KYNU, MAP2, MMP3, NAP1L2, NGEF, NOXO1, RAB3C, SDR42E1, SH3TC1, TRIB2, ZBTB12, ZNF480, ZNF813
